Paper: PMC8112059
Gene lists read by software from the paper's tables and supplementary files (Rummagene). Names were converted to human gene symbols, whatever the organism studied; row order is not kept.

Column: 13059_2021_2339_MOESM2_ESM.docx-0-Feature
Caption: then incorporated all publicly available ChIPseq data from LNCaP (n = 90; Additional file **2**)  Additional file 2. All the publicly available data used
Genes (37): AR ARID1A CHD1 CHD4 CSNK2A1 CTBP1 CTBP2 CTCF EZH2 FOXA1 FOXP1 GATA2 GRHL2 H2AZ1 HOXB13 KDM1A MED1 MRE11 MTOR MYCN PIAS1 POU2F1 RELA REPIN1 RUNX1 SMARCA1 SMARCA2 SMARCA4 SMARCA5 SUZ12 TCF7L2 TET2 TLE3 TRIM24 TRIM28 WDHD1 WDR5
